Gene lists read by software from the paper's tables and supplementary files (Rummagene). Names were converted to human gene symbols, whatever the organism studied; row order is not kept.

Genes (1438): AAMP, ABCA1, ABCB8, ABCB9, ABCC4, ABHD2, ABL1, ABR, ACAP2, ACBD5, ACIN1, ACOT7, ACOX1, ACOXL, ACSM6, ACSS1, ACTMAP, ACTN4, ADAM12, ADAM19, ADAMTS14, ADAMTSL1, ADCK1, ADCY2, ADGRG1, ADGRL2, ADGRV1, ADHFE1, ADISSP, ADK, ADM, AFAP1, AFF4, AFG3L2, AGA, AGAP1, AGO2, AHCYL2, AHNAK2, AKAP8L, AKIRIN2, AKNAD1, ALDH6A1, ALDH8A1, ALDOA, ALK, ALKBH3, ALKBH5, ALS2, AMER3, AMIGO3, AMZ1, AMZ2, ANAPC1, ANAPC16, ANAPC4, ANGPTL2, ANK1, ANK2, ANKDD1A, ANKFY1, ANKHD1-EIF4EBP3, ANKRD10, ANKRD11, ANKRD13A, ANKRD17, ANKRD44, ANKRD46, ANKRD53, ANKRD55, ANXA2, ANXA5, AOPEP, AP2S1, AP3D1, AP3M2, AP3S1, APBB3, APEX1, APP, ARFGEF2, ARHGAP42, ARHGEF10L, ARHGEF26, ARHGEF7, ARID1A, ARID1B, ARL16, ARL4C, ARL5B, ARL6IP5, ARMH1, ARMH4, ARPC5, ARSI, ARTN, ASAH1, ASB1, ASMT, ASPSCR1, ATF2, ATF4, ATG4B, ATM, ATOH8, ATOX1, ATP1A1, ATP5MC1, ATP5PD, ATP6V0E1, ATP6V1A, ATP6V1B2, ATP6V1D, ATP9A, ATP9B, ATPAF2, ATXN1, ATXN10, ATXN2L, ATXN7L1, AUTS2, AVPI1, AZIN1, AZIN2, B3GALNT2, B3GALT1, B9D1, BACH2, BAG3, BAHCC1, BAIAP2, BAK1, BARD1, BASP1, BATF3, BBS9, BCAR1, BCAR3, BCL10, BCL2L13, BCL6, BCL9L, BCR, BDH1, BEGAIN, BFAR, BHLHE40, BICDL1, BLOC1S3, BLOC1S6, BMAL1, BMERB1, BNC2, BNIP3L, BOD1, BRI3, BRINP2, BRPF1, BSDC1, BTBD19, BTG1, C10orf143, C11orf68, C12orf75, C15orf62, C21orf91, C4orf46, CACFD1, CACNA1A, CACUL1, CACYBP, CALR, CAMK2D, CAMK2N1, CAMLG, CAMTA1, CAND1, CANX, CAPN2, CAPZA2, CAPZB, CARD10, CARD19, CARD8, CARHSP1, CASP9, CASQ2, CAST, CATSPERD, CAV2, CBFA2T2, CBFB, CBR4, CBX5, CCDC107, CCDC112, CCDC12, CCDC81, CCDC88B, CCDC9, CCDC97, CCK, CCNG2, CCNY, CD164, CD44, CD9, CDC25C, CDC42BPA, CDC42EP4, CDC5L, CDCA4, CDCA7, CDH8, CDK16, CDK17, CDK2AP2, CDK4, CDK6, CDKAL1, CDKL2, CDKN2AIP, CDKN2B, CDV3, CELF1, CELF6, CELSR3, CENPF, CENPM, CENPN, CENPP, CEP192, CEP250, CEP295NL, CERS5, CFAP20DC, CHD9, CHMP1B, CHRM3, CHST3, CIART, CIITA, CIMIP1, CIPC, CISD2, CKS2, CLASP2, CLCF1, CLCN6, CLHC1, CLIC4, CLIP1, CLIP2, CLN3, CLN6, CLRN2, CLTA, CLTC, CMC2, CNGA3, CNIH3, CNNM2, CNOT1, CNOT3, CNOT8, CNPPD1, CNPY2, CNST, CNTNAP2, COA6, COL17A1, COL4A1, COLGALT2, COMMD8, COPE, COPS7A, COPS8, COQ10B, COQ7, COQ8B, CORO1C, COTL1, COX14, COX20, COX6C, COX7A2, COX7A2L, CPA6, CPEB2, CPEB4, CPNE7, CRADD, CREB5, CREBL2, CRHBP, CRIM1, CRISPLD2, CROCC, CRY1, CSF1R, CSNK1D, CSNK1G1, CSNK1G3, CTCF, CTDNEP1, CTDP1, CTNNA1, CTNND1, CTNS, CUBN, CXXC5, CYB5D1, CYC1, CYP20A1, CYSTM1, CYTH2, DAD1, DAZAP1, DBP, DCAF1, DCAF13, DCP2, DCTN4, DDIT3, DDIT4, DDR2, DDX20, DDX39A, DDX3X, DDX42, DDX5, DENND11, DENND2A, DESI2, DGAT2L6, DGLUCY, DHODH, DHRS12, DHX35, DIAPH1, DIAPH3, DIP2C, DIPK2A, DKK1, DKK3, DLG1, DLG2, DLG5, DNAJB1, DNAJB12, DNAJC13, DNM2, DNM3, DOCK5, DOT1L, DPP3, DRAXIN, DRC9, DST, DUS3L, DUSP4, DUSP5, DYNC1H1, DYNC2LI1, DYRK1A, E2F3, EAPP, ECHDC1, ECT2, EDN2, EEA1, EEF1A1, EEF2K, EEF2KMT, EEPD1, EFCAB10, EGFR, EGLN2, EGR1, EGR2, EHD1, EIF2AK3, EIF3B, EIF4A3, EIF4B, EIF5A, ELK1, ELP2, ELP6, EMILIN2, EMP1, EN1, ENC1, ENKUR, ENOPH1, ENSA, EP400, EPHX4, EPN2, EPS15L1, ERCC1, ERF, ERGIC1, ERI3, ERP29, ERRFI1, ESD, ESRP2, ESRRA, ETF1, ETV5, EWSR1, EXOC5, F2RL1, FAABTP, FAAP100, FABP6, FAM124B, FAM168A, FAM174C, FAM229A, FAM76A, FAM76B, FAM86B1, FANK1, FASLG, FASTKD2, FAT3, FBRS, FBXL12, FBXL13, FBXO24, FBXO31, FBXO32, FBXO46, FDXR, FEM1A, FER, FERRY3, FGFBP3, FGFR2, FIBCD1, FIGN, FIZ1, FLCN, FLYWCH1, FMN1, FNBP4, FNDC3B, FOS, FOSB, FOSL2, FOXK1, FREM2, FRMD4A, FRMD5, FSTL3, FSTL4, FTCD, FTH1, GAB2, GABARAPL1, GABRG3, GADD45A, GADD45B, GADL1, GALNT15, GALNT2, GALNT6, GALNT7, GAP43, GARRE1, GASK1B, GATA3, GATAD2A, GATAD2B, GATB, GCSH, GDF15, GEM, GET3, GFRA1, GJA10, GJA3, GJC1, GLA, GLB1, GLI2, GLRX, GLUD1, GMDS, GMPR, GNAI2, GNAL, GNB2, GNGT2, GNL2, GOLGA7B, GOLM1, GPAA1, GPC1, GPHN, GPIHBP1, GPN1, GPR137, GPR31, GPR52, GPR84, GPRC5B, GRAP, GRAPL, GRIA1, GRIK2, GRIN2B, GSDME, GSK3B, GTF2A1, GTF2IRD1, GTPBP1, GTPBP2, H2AC8, H2AZ2, HAAO, HACL1, HAGH, HAPSTR1, HBP1, HCFC1R1, HCN2, HDAC4, HDAC9, HDGFL1, HDGFL2, HES1, HEXB, HEXIM1, HHAT, HIF1A, HINFP, HIVEP1, HIVEP3, HK1, HLA-DQA1, HLA-DRB5, HMGA2, HMGCS1, HNMT, HNRNPC, HNRNPD, HNRNPF, HNRNPH1, HNRNPH3, HNRNPL, HNRNPR, HNRNPUL1, HORMAD2, HOXB1, HPCAL1, HPS5, HRH1, HS3ST3A1, HS6ST1, HSF2, HSPA8, HSPA9, HYAL1, HYOU1, IBA57, ID2, IDI1, IER2, IFNAR1, IFRD1, IGDCC4, IGF1R, IGF2BP2, IGF2R, IKBKB, IL36R, ING1, INSIG1, INSL6, INSYN2A, INTS9, IPO13, IPO9, IQCK, IQGAP2, IRAK2, IRF1, IRF2BP2, IRF2BPL, IRX1, IRX3, ISG20, ISY1-RAB43, ITFG2, ITGB3, ITGB4, ITGB5, ITGB6, ITPKB, JMJD1C, JPH3, JPT1, JUN, KANSL1L, KAT6B, KAZN, KCNIP1, KCNIP2, KCNMA1, KCTD14, KDM3A, KDM4A, KDM4B, KDM4C, KDM6B, KDM8, KDR, KHDRBS1, KHSRP, KIAA0408, KIAA1549, KIAA1671, KICS2, KIF1B, KIF26B, KIF5B, KIF5C, KLF13, KLF2, KLF5, KLF6, KLF7, KLHDC4, KLHL21, KLHL22, KLHL24, KMT5C, KNDC1, KPNB1, KRAS, KRR1, KRT80, KSR1, L3MBTL1, LAMB1, LAMTOR1, LAP3, LARP1, LARP1B, LARS1, LDB1, LDLRAD3, LEMD2, LHFPL2, LIF, LIMK1, LIMS1, LIN54, LIPG, LMNA, LOXL4, LPXN, LRATD2, LRFN3, LRGUK, LRP1, LRP8, LRPPRC, LRRC41, LRRC42, LRRC58, LRRC75A, LRRFIP1, LRRTM3, LSM6, LSS, LTAP1, LTO1, LUC7L, LUC7L2, LURAP1L, LYRM2, LYST, M6PR, MACF1, MAD2L1, MAD2L1BP, MADCAM1, MAF, MAFG, MAFK, MAN1C1, MAP10, MAP3K14, MAP3K4, MAP4, MAP4K4, MAP7, MAPKAP1, MARCHF10, MAST2, MAT2B, MATCAP1, MAX, MAZ, MBNL2, MBTPS2, MCCC1, MCF2L, MCF2L2, MCTP2, MDH1, ME3, MED28, MEF2C, MELTF, MEPCE, METRN, METTL27, METTL6, MEX3B, MFN2, MGA, MGAT2, MGAT5B, MICAL3, MICOS13, MID1, MIDN, MIS12, MIS18A, MLEC, MLH1, MLPH, MMADHC, MMP20, MMS19, MNT, MOGAT1, MPV17, MPV17L2, MRPL34, MRPS15, MRPS16, MRPS28, MRTFA, MSANTD3, MSANTD4, MSI2, MSL2, MTBP, MTCH2, MTFR1, MTHFD1, MTMR12, MTOR, MXD1, MXD3, MXD4, MXI1, MYEOV, MYLK, MYO1B, MYO5B, MYO9B, MYOF, MZF1, NAGK, NAIF1, NAMPT, NANP, NAPA, NARF, NASP, NAV2, NBAS, NBPF10, NCAPG2, NCKAP1, NCLN, NCOR2, NDE1, NDUFA11, NEDD1, NEK11, NEK6, NEMP1, NENF, NF1, NFE2L1, NFIX, NFKBIA, NHEJ1, NIBAN2, NKTR, NKX6-2, NLGN1, NLGN4X, NLN, NMT1, NOA1, NOAZFP, NOCT, NOL4L, NPAS3, NPB, NPC1, NPC2, NPL, NR1D1, NR1I2, NR3C2, NR4A3, NR6A1, NRL, NRP2, NRXN3, NSMCE2, NTAQ1, NTM, NTRK2, NUCLEOLIN, NUDT16L1, NXN, NXT1, OCIAD2, OGDHL, OLFML2A, OLFML2B, OPA3, OPTC, OR8D1, OS9, OSBP, OSBPL5, OSBPL9, OSMR, OTOS, P3H1, P4HA3, P4HB, PABPN1, PADI2, PAG1, PAICS, PALS1, PANX1, PAPLN, PAPPA2, PAQR8, PARD3B, PARP2, PARP3, PARS2, PATL1, PATL2, PBRM1, PC, PCBP2, PCGF1, PCLO, PCM1, PCNX4, PDCL3, PDE7B, PDK3, PDP1, PDXK, PDZRN4, PEPD, PER1, PER3, PES1, PFDN1, PFKFB3, PFKP, PGBD2, PGRMC2, PHC2, PHLDB1, PHTF2, PI4KA, PIAS4, PID1, PIEZO1, PIGT, PIGU, PIK3C2A, PILRB, PIM3, PIP4K2A, PIP4P1, PIPOX, PISD, PITPNC1, PJA2, PKD1L2, PKN2, PKNOX1, PLA2G1B, PLA2G4C, PLAU, PLAUR, PLB1, PLEKHA2, PLEKHG1, PLEKHG2, PLEKHH3, PLK2, PLTP, PLXNA1, PLXNA4, PLXND1, PMEPA1, PMF1, PMFBP1, PNPLA8, PNRC2, PODXL, POLR1A, POLR3A, POU3F2, PPARGC1A, PPM1B, PPP1R12B, PPP1R13L, PPP1R15A, PPP1R21, PPP1R3E, PPP2R1B, PPP2R2A, PPP5C, PPP6R3, PRDX5, PRDX6, PREP, PREX1, PRICKLE1, PRKAG2, PRKCE, PRKCH, PRKCSH, PRMT1, PRMT7, PRODH, PROM1, PRR5L, PRSS23, PRUNE2, PRXL2B, PSAP, PSMA5, PSMB3, PTBP1, PTCH1, PTDSS2, PTGER4, PTK2, PTPN1, PTPN23, PTPN4, PTPRE, PURB, PWWP2A, PXK, PYGB, PYGL, QDPR, QKI, QPCTL, QTRT2, RAB10, RAB11A, RAB11FIP3, RAB31, RAB38, RAB5B, RABL2A, RACK1, RAD17, RAI1, RALGDS, RALY, RAP2A, RAPGEF1, RAPGEF4, RAPGEF6, RASEF, RASSF10, RBBP6, RBM43, RBX1, RDH10, REEP3, RELL1, RFX1, RFX2, RFX8, RGS20, RGS3, RGS9BP, RHEBL1, RHOA, RIMOC1, RIN1, RIPOR3, RLBP1, RMND1, RMND5A, RNASE13, RNASEH1, RNF112, RNF13, RNF138, RNF144A, RNF182, RNF185, RNF19A, RNF216, RNF223, RNF34, RNF44, RNH1, RPA3, RPL19, RPL23A, RPLP2, RPS14, RPS19BP1, RPS2, RPS29, RPS6KA2, RPS6KA5, RPS6KC1, RPS9, RPTOR, RPUSD4, RRAGC, RRAS, RRAS2, RRM2B, RSRP1, RSU1, RTN4, RUMY1, RUMY2, RUMY4, RUNX2, RUVBL2, RYBP, S100A11, S100A2, SACS, SALL1, SAP30BP, SARS1, SASH1, SATB2, SBNO1, SCAF4, SCAMP1, SCAMP3, SCAMP4, SCG2, SCLY, SDCBP, SEC22B, SEC61B, SEL1L, SEMA5A, SEPTIN9, SERTAD2, SF1, SFRP1, SGK1, SGMS1, SGSM2, SH2B3, SH2D5, SH3BP4, SH3BP5, SH3PXD2B, SH3RF2, SHH, SHROOM3, SIK1, SIK3, SIN3A, SINHCAF, SIPA1L3, SIRT2, SIVA1, SKOR1, SLC17A5, SLC19A2, SLC1A3, SLC20A1, SLC22A16, SLC25A18, SLC25A26, SLC25A36, SLC25A38, SLC25A46, SLC2A8, SLC33A1, SLC35A5, SLC35D4, SLC35E1, SLC35F1, SLC37A3, SLC3A1, SLC3A2, SLC6A6, SLC7A5, SLC9C1, SLCO3A1, SLIT2, SLX4IP, SMAD2, SMC3, SMG9, SMIM24, SMIM7, SMNDC1, SMOX, SMS, SMYD3, SNED1, SNRPC, SNTB1, SNX12, SNX16, SNX25, SNX29, SNX30, SNX9, SOCS2, SOCS5, SORBS1, SORBS2, SOX12, SOX8, SPAG7, SPAG9, SPATA13, SPATA31D1, SPEG, SPG21, SPIRE1, SPMIP3, SPNS1, SPRING1, SPRY1, SPRY2, SPRY4, SRD5A3, SREBF1, SREBF2, SREK1, SRF, SRGAP1, SRI, SRP54, SRRM1, SRSF2, SSH1, SSPN, ST13, ST3GAL5, ST7, ST8SIA5, STAP2, STARD10, STARD13, STARD9, STAT2, STAT5A, STEAP3, STIP1, STK11IP, STK17B, STK33, STK40, STMND1, STOM, STOML1, STON2, STRC, STT3A, STT3B, STUB1, STX3, STX4, STYX, SUCO, SULF1, SUN1, SUPT16H, SUV39H2, SVIL, SYNCRIP, SYNE3, SYNM, SYT14, SYTL2, TACC1, TACC3, TAF6L, TANC1, TANC2, TANGO2, TARS1, TBC1D10B, TBC1D17, TBC1D5, TBC1D9, TBCA, TBL2, TCAIM, TCEAL1, TCF7L2, TCP10L, TEAD1, TECPR1, TEDC1, TEF, TENM2, TENM4, TENT4A, TENT5A, TENT5B, TEX2, THAP11, THAP5, THAP8, THBS1, THBS4, THEMIS2, TIAM1, TIMELESS, TIMM13, TIMM17A, TIMM22, TIMM44, TIMP2, TINF2, TIPARP, TK2, TLE1, TLE3, TLN2, TM2D2, TMC7, TMCO4, TMED10, TMEM131, TMEM132B, TMEM141, TMEM168, TMEM18, TMEM186, TMEM192, TMEM217, TMEM270, TMEM52, TMEM67, TMEM87B, TMEM91, TMTC3, TNFAIP1, TNK2, TNP1, TNR, TNRC18, TNRC6B, TNS3, TOB1, TOM1, TOM1L2, TOMM20, TOP1, TP53INP2, TPP1, TRAF3IP2, TRAF7, TRAM2, TRAPPC3, TRDMT1, TRIB1, TRIM16, TRIM24, TRIM37, TRIM43B, TRIM69, TRIM8, TRIM9, TRIO, TRIP13, TRMT2A, TRPM8, TSC22D1, TSEN15, TSEN2, TSEN34, TSHZ3, TSLIG1, TSPAN12, TSPAN9, TSTD2, TTC21A, TTC7A, TTLL4, TTPAL, TUBB2B, TUBB3, TUBB4B, TXNRD1, TXNRD2, TYSND1, UBAP2, UBE2D3, UBE2E1, UBE2Q1, UBE2S, UBP1, UBR4, ULK4, UNK, UPP1, UQCC1, UQCC2, UQCC5, UQCR11, UROD, USP1, USP16, USP17L10, USP22, USP36, USP48, USP5, UTP11, UTRN, UVRAG, UVSSA, VANGL1, VAV3, VEZT, VGLL4, VILL, VIM, VMA22, VMP1, VPS11, VPS18, VPS26A, VPS26C, VPS35, VPS35L, VPS37C, VPS4B, VPS50, VTCN1, VWCE, VXN, WARS2, WBP2, WBP4, WDFY2, WDR19, WDR4, WDR6, WDR74, WEE1, WHAMM, WIPI1, WSB1, XKR9, XPA, XPO1, XXYLT1, XYLB, YIF1A, YJU2, YJU2B, YPEL5, YWHAG, YWHAQ, YWHAZ, ZBTB2, ZBTB20, ZBTB21, ZBTB26, ZBTB37, ZBTB38, ZBTB5, ZC3H15, ZC3H4, ZCCHC14, ZDHHC13, ZEB1, ZFAND3, ZFAND5, ZFAND6, ZFP36, ZFP36L1, ZFP36L2, ZG16B, ZMIZ1, ZNF219, ZNF248, ZNF254, ZNF292, ZNF362, ZNF367, ZNF395, ZNF444, ZNF469, ZNF473, ZNF503, ZNF57, ZNF608, ZNF667, ZNF697, ZNF706, ZNF768, ZNF77, ZNF771, ZNF787, ZSCAN20, ZSCAN21, ZSCAN5A, ZSWIM4, ZSWIM6, ZZZ3
Column: supp_gad.338681.120_Supplemental_Table_S3.xlsx-S3H_Peaks_wtTFE3_HA-Unnamed_14
Caption: Supplemental Material

Genes (868): AAMDC, ABCC3, ABCC4, ABLIM1, ABR, ACADVL, ACKR3, ACP7, ACSL4, ACSM6, ACTBL2, ADAM12, ADAM9, ADAMTS18, ADAMTS6, ADAMTS8, ADAMTS9, ADAMTSL1, ADAMTSL3, ADAT2, ADGRL2, ADRA2A, ADRB2, AFAP1, AGBL4, AGK, AGPS, AHI1, AJAP1, AJUBA, AKAP10, ALDH1A1, ALDH3B1, ALDH8A1, ALG10, ALG10B, AMOTL2, AMPD2, ANGPT2, ANKHD1-EIF4EBP3, ANKRD1, ANKRD10, ANKRD30A, ANKRD30BL, ANKRD33B, ANKRD46, ANKRD55, ANO3, ANXA5, AOPEP, APH1B, APLN, ARHGAP12, ARHGAP26, ARHGAP42, ARHGEF28, ARID3B, ARID5B, ARL4A, ARL4C, ARMC12, ARMH4, ART1, ASAP1, ASB3, ASH2L, ASMT, ASTN2, ATOH1, ATP6V1F, ATP9A, ATXN10, ATXN7L1, AXL, AZIN2, BACH2, BAG3, BAIAP2, BARHL2, BCAR1, BCAS4, BCL10, BCL11A, BCL2L1, BCL6, BCR, BEX1, BICRA, BIRC2, BLOC1S3, BMP8B, BNC2, BST1, C22orf23, C8orf58, CABLES1, CAMK2G, CAMK2N1, CAPN12, CARD10, CAVIN1, CBR4, CBX5, CC2D2A, CCDC102B, CCDC107, CCDC34, CCDC47, CCDC81, CCDC9, CCDC97, CCDC9B, CCL2, CCN1, CCN2, CCN6, CCND1, CCNH, CCNJL, CCNK, CCNY, CCT8L2, CD109, CD226, CD2AP, CD36, CD5, CDC42EP3, CDCA4, CDCP1, CDH1, CDH2, CDH4, CDH7, CDIN1, CDK11A, CDK6, CDKN2C, CDKN3, CELSR1, CEMIP2, CENPN, CEP112, CEP192, CFAP20DC, CFTR, CGGBP1, CHRM2, CHRM3, CHRNA1, CHSY1, CIITA, CIPC, CIRBP, CLASP1, CLASP2, CLEC16A, CLEC4A, CLIP2, CLPTM1L, CLU, CMC2, CMIP, CMSS1, CNR1, COG2, COG3, COL11A1, COL18A1, COL4A1, COL4A6, COL5A3, COL9A1, COP1, CPA5, CPA6, CPM, CPNE7, CPQ, CRADD, CREB1, CREB3L4, CREB5, CRIM1, CRPPA, CRTAM, CSMD1, CSNK1G3, CTAG1B, CTBP1, CTDP1, CTLA4, CTNND1, CTSC, CTSL, CUBN, CWH43, CYFIP2, CYLC2, DAB1, DACH1, DACT1, DAD1, DAPK3, DCP2, DDR2, DDX17, DEFB115, DENND2A, DENND2B, DIPK2A, DIRAS2, DKK1, DKK3, DLG2, DLL1, DMD, DNAH5, DONSON, DPF1, DPF3, DPYSL2, DPYSL3, DRC9, DSEL, DYNC1H1, ECT2, EDEM3, EFNA5, EFR3B, EGLN3, EIF4G3, EIF5A, ELAPOR1, ELAPOR2, EMB, EML1, ENAH, ENO4, ENTPD4, EPB41L5, EPHA2, EPHA3, EPHX3, EPN2, ERBIN, ERC2, ERCC1, ERI3, ETAA1, ETS1, EXOC2, EXOC3L4, EYA2, F2RL1, F7, FABP6, FAHD2A, FAIM2, FAM114A2, FAM20C, FAM216A, FAM216B, FAM222B, FAM50B, FANCC, FARP1, FBN2, FBXL12, FBXO28, FBXW7, FEZ2, FGFR3, FHL2, FIBIN, FLG, FMN2, FOSB, FOXD4L5, FOXN3, FRMD4A, FRMD5, FRMD6, FRS2, FSCN1, FTSJ1, FYB2, GABRG3, GAD1, GADD45B, GADL1, GALNT15, GALNT6, GALNT7, GAP43, GBE1, GDNF, GJA1, GLIPR2, GLIS3, GLS, GMDS, GNA12, GNL2, GPD2, GPN1, GPR87, GRB14, GREB1L, GREM1, GRID2, GRIK2, GRK5, GRM5, GRXCR1, GXYLT1, GYPC, H1-2, HAO1, HCN1, HCN2, HDAC9, HECTD2, HEXB, HFM1, HHAT, HIVEP3, HLA-DRB5, HMCN1, HMGA2, HMGCLL1, HNMT, HNRNPC, HOXB1, HPS1, HRH1, HS1BP3, HS6ST1, HSF2BP, HTR1B, HYI, IFFO2, IFIT3, IFNGR1, IGF1, IGF1R, IGF2BP3, IGFBP3, IL18, IL7R, IL9R, ILDR2, INHBB, INO80C, INPP4A, INPP4B, INPP5A, INSYN2A, INTS14, IPMK, IRF1, IRF2BP2, ITGA2, ITGAV, ITGB1, ITGB2, ITSN1, IWS1, JAG1, JAK1, JARID2, JPH2, KAT2B, KCNA5, KCNE4, KCNIP1, KCNJ16, KCNMB2, KCTD12, KHDRBS3, KIAA0319L, KIAA2013, KIF13B, KIF20A, KIF25, KIF26B, KIF6, KIRREL1, KLF5, KLF7, KNOP1, KRABD4, KRAS, KRT80, KRTAP2-1, LACTB, LAMB1, LARP1B, LATS2, LDLRAD3, LDOC1, LHCGR, LHFPL1, LHFPL6, LHX2, LIF, LIMCH1, LIMS1, LMOD2, LOC728392, LPCAT2, LPL, LPP, LRCH3, LRMDA, LRRC4C, LRRC58, LRRC69, LRRC8D, LTBP1, LTF, LUZP2, LY9, LYPD1, LYST, LYZL1, MACF1, MAD2L1, MAFF, MAFK, MAGEB2, MAGI1, MAP1B, MAP1LC3C, MAP2K5, MAP3K15, MAP4, MAP4K4, MAP4K5, MAP9, MARCKS, MAT2B, MATN2, MATN3, MB, MB21D2, MBTPS2, MEF2C, MEIS1, METTL15, METTL27, MICAL2, MID1, MIMS1, MLLT10, MLPH, MPC1, MPDZ, MRPL30, MRPL33, MRPS14, MRTFA, MTBP, MTCL1, MTERF1, MTHFD1L, MYCT1, MYEOV, MYL12B, MYL2, MYLK, MYLK4, MYO16, MYO1E, MYO5B, MYO9B, MYOF, MYOM2, MYPN, MYZAP, NAA20, NAT10, NBPF15, NCOR2, NDFIP1, NDST4, NDUFB4, NEDD1, NEDD4L, NEDD9, NEK11, NEK6, NEMP1, NF1, NFATC2, NFIB, NHLRC3, NHSL1, NINJ2, NKAIN2, NLRC5, NMT2, NNMT, NOAZFP, NOG, NOVA1, NPAS3, NRG3, NRIP1, NRP2, NRSN2, NSMAF, NT5E, NTM, NTRK2, NUDT12, NUP210, NXN, OLFM3, OR4C46, OSBPL5, OSBPL9, OSMR, OSTF1, OTOGL, OVCH2, OXR1, PABPC5, PAG1, PAQR8, PARD3, PARD3B, PATJ, PAWR, PAX6, PAX8, PBRM1, PBX4, PCDH10, PCDH7, PCTP, PDCD1LG2, PDCD5, PDE9A, PDGFC, PEAK1, PEPD, PEX14, PFDN1, PFKP, PGBD2, PGCKA1, PHACTR4, PHTF2, PICALM, PIK3CG, PIM1, PIP4K2A, PIP4K2C, PIPOX, PITX2, PLAU, PLCB1, PLCH1, PLD5, PLEC, PLEKHA7, PLEKHG2, PLEKHG4B, PLET1, PLXNA1, PLXNA2, PLXNA4, PMF1, PMS1, PNKP, PNPLA3, POLR2I, POTEA, POU3F2, POU5F1B, PPDPFL, PPFIA2, PPP1CB, PPP1R15B, PPP1R9A, PPP2R2B, PPP2R2D, PPP4R1, PPP6R3, PREP, PRICKLE1, PRICKLE2, PRIM2, PRKAG2, PRKAR2A, PRKCH, PRKCQ, PRL, PRNP, PRR16, PRRX1, PSAP, PSMB7, PTCH1, PTCHD4, PTK2, PTPN14, PTPRC, PUS3, PWWP2A, PYGL, QKI, RAB11FIP1, RAB13, RAD18, RAD51B, RALGAPA2, RALYL, RAP1A, RAP1B, RAPGEF4, RARB, RASA3, RASAL2, RASEF, RASSF8, RBBP8, RBFOX2, RBM20, RDH14, REEP3, REPIN1, RERE, RFFL, RFPL4B, RGMB, RGS1, RHOBTB1, RHOJ, RIPOR3, RLBP1, RMND5A, RNFT2, ROBO2, RORB, RPE65, RPEL1, RPL18A, RPS14, RRAS, RSU1, RTN4, RUNX1, RXFP1, SACS, SAE1, SAGE1, SALL1, SAMD4A, SAP30BP, SATB2, SCHIP1, SCNN1B, SDK1, SEC22B, SEL1L, SEMA3A, SEMA6A, SERTAD1, SESN3, SFXN5, SGK1, SGO1, SH3BGRL, SH3BP4, SH3RF1, SHB, SHROOM3, SHROOM4, SIAH3, SIM1, SIM2, SKA2, SKAP1, SKIDA1, SLC13A1, SLC17A5, SLC18A2, SLC1A3, SLC22A23, SLC25A18, SLC25A26, SLC26A7, SLC35F1, SLC35F2, SLC35F6, SLC38A11, SLC38A2, SLC38A4, SLC7A14, SLC7A5, SLF2, SLFN12, SLIT3, SMAD2, SMAD3, SMAD7, SMARCA2, SMCO4, SMNDC1, SMS, SND1, SNTG1, SNU13, SNX16, SNX25, SOCS3, SOX9, SPAAR, SPAG7, SPC24, SPECC1, SPIN4, SPOCK1, SPOCK3, SPP2, SPRY2, SPRY4, SRGAP1, SRGAP2, SRSF2, SSH1, ST3GAL3, STARD9, STAT5A, STK24, STK31, STK32A, STMP1, SUB1, SUGCT, SULF1, SUPT7L, SUSD1, SVIL, SYNDIG1, SYNE1, SYNJ2, SYNM, SYNPO, SYT1, SYTL2, TAF12, TANGO6, TBC1D4, TBC1D7, TCF4, TCF7L2, TENM2, TENM4, TENT4B, TFPI, THADA, THAP2, THRB, TIGD6, TLE1, TLE4, TLR4, TM4SF4, TMC1, TMCO1, TMCO4, TMEM158, TMEM161B, TMEM170B, TMEM178A, TMEM259, TMEM64, TMSB10, TNFAIP1, TNFRSF19, TNIK, TNS3, TOB1, TOM1L2, TOX, TOX2, TPCN2, TPTE, TRAK1, TRAM1L1, TRAPPC9, TRIM37, TRIM49B, TRIM55, TRIO, TRNP1, TRPM3, TRPS1, TSC22D2, TSHZ3, TSPAN2, TTC32, TTC34, TTC7A, TTYH3, TUBGCP3, TVP23C-CDRT4, TXNDC15, TXNRD2, UBE2D3, UBE2E3, UBE2G2, UBE2J2, UGP2, UNC5D, UQCC1, USP12, UXS1, VANGL1, VAPA, VAT1L, VAV1, VAV3, VCL, VGLL3, VGLL4, VMA22, VMP1, VSTM2A, VSTM2L, VXN, WBP11, WNT3, WWC1, WWTR1, XDH, XPNPEP1, XRCC4, ZBED11, ZBTB10, ZBTB20, ZBTB38, ZBTB48, ZBTB5, ZCCHC14, ZFAND6, ZFP64, ZFYVE16, ZG16B, ZMAT4, ZNF165, ZNF254, ZNF274, ZNF292, ZNF3, ZNF329, ZNF608, ZNF658, ZNF697, ZNF716, ZNF792, ZNF92, ZSCAN9, ZSWIM6, ZXDA
Column: supp_gad.338681.120_Supplemental_Table_S3.xlsx-S3K_Peaks_wtYAP1_TEAD4-Unnamed_11
Caption: Supplemental Material

Genes (868): AAMDC, ABCC3, ABCC4, ABLIM1, ABR, ACADVL, ACKR3, ACP7, ACSL4, ACSM6, ACTBL2, ADAM12, ADAM9, ADAMTS18, ADAMTS6, ADAMTS8, ADAMTS9, ADAMTSL1, ADAMTSL3, ADAT2, ADGRL2, ADRA2A, ADRB2, AFAP1, AGBL4, AGK, AGPS, AHI1, AJAP1, AJUBA, AKAP10, ALDH1A1, ALDH3B1, ALDH8A1, ALG10, ALG10B, AMOTL2, AMPD2, ANGPT2, ANKHD1-EIF4EBP3, ANKRD1, ANKRD10, ANKRD30A, ANKRD30BL, ANKRD33B, ANKRD46, ANKRD55, ANO3, ANXA5, AOPEP, APH1B, APLN, ARHGAP12, ARHGAP26, ARHGAP42, ARHGEF28, ARID3B, ARID5B, ARL4A, ARL4C, ARMC12, ARMH4, ART1, ASAP1, ASH2L, ASMT, ASTN2, ATOH1, ATP6V1F, ATP9A, ATXN10, ATXN7L1, AXL, AZIN2, BACH2, BAG3, BAIAP2, BARHL2, BCAR1, BCAS4, BCL10, BCL11A, BCL2L1, BCL6, BCR, BEX1, BICRA, BIRC2, BLOC1S3, BMP8B, BNC2, BST1, C22orf23, C8orf58, CABLES1, CAMK2G, CAMK2N1, CAPN12, CARD10, CAVIN1, CBR4, CBX5, CC2D2A, CCDC102B, CCDC107, CCDC34, CCDC47, CCDC81, CCDC9, CCDC97, CCDC9B, CCL2, CCN1, CCN2, CCN6, CCND1, CCNH, CCNJL, CCNK, CCNY, CCT8L2, CD109, CD226, CD2AP, CD36, CD5, CDC42EP3, CDCA4, CDCP1, CDH1, CDH2, CDH4, CDH7, CDIN1, CDK11A, CDK6, CDKN2C, CDKN3, CELSR1, CEMIP2, CENPN, CEP112, CEP192, CFAP20DC, CFTR, CGGBP1, CHRM2, CHRM3, CHRNA1, CHSY1, CIITA, CIPC, CIRBP, CLASP1, CLASP2, CLEC16A, CLEC4A, CLIP2, CLPTM1L, CLU, CMC2, CMIP, CMSS1, CNR1, COG2, COG3, COL11A1, COL18A1, COL4A1, COL4A6, COL5A3, COL9A1, COP1, CPA5, CPA6, CPM, CPNE7, CPQ, CRADD, CREB1, CREB3L4, CREB5, CRIM1, CRPPA, CRTAM, CSMD1, CSNK1G3, CTAG1B, CTBP1, CTDP1, CTLA4, CTNND1, CTSC, CTSL, CUBN, CWH43, CYFIP2, CYLC2, DAB1, DACH1, DACT1, DAD1, DAPK3, DCP2, DDR2, DDX17, DEFB115, DENND2A, DENND2B, DIPK2A, DIRAS2, DKK1, DKK3, DLG2, DLL1, DMD, DNAH5, DONSON, DPF1, DPF3, DPYSL2, DPYSL3, DRC9, DSEL, DYNC1H1, ECT2, EDEM3, EFNA5, EFR3B, EGLN3, EIF4G3, EIF5A, ELAPOR1, ELAPOR2, EMB, EML1, ENAH, ENO4, ENTPD4, EPB41L5, EPHA2, EPHA3, EPHX3, EPN2, ERBIN, ERC2, ERCC1, ERI3, ETAA1, ETS1, EXOC2, EXOC3L4, EYA2, F2RL1, F7, FABP6, FAHD2A, FAIM2, FAM114A2, FAM20C, FAM216A, FAM216B, FAM222B, FAM50B, FANCC, FARP1, FBN2, FBXL12, FBXO28, FBXW7, FEZ2, FGFR3, FHL2, FIBIN, FLG, FMN2, FOSB, FOXD4L5, FOXN3, FRMD4A, FRMD5, FRMD6, FRS2, FSCN1, FTSJ1, FYB2, GABRG3, GAD1, GADD45B, GADL1, GALNT15, GALNT6, GALNT7, GAP43, GBE1, GDNF, GJA1, GLIPR2, GLIS3, GLS, GMDS, GNA12, GNL2, GPD2, GPN1, GPR87, GRB14, GREB1L, GREM1, GRID2, GRIK2, GRK5, GRM5, GRXCR1, GXYLT1, GYPC, H1-2, HAO1, HCN1, HCN2, HDAC9, HECTD2, HEXB, HFM1, HHAT, HIVEP3, HLA-DRB5, HMCN1, HMGA2, HMGCLL1, HNMT, HNRNPC, HOXB1, HPS1, HRH1, HS1BP3, HS6ST1, HSF2BP, HTR1B, HYI, IFFO2, IFIT3, IFNGR1, IGF1, IGF1R, IGF2BP3, IGFBP3, IL18, IL7R, IL9R, ILDR2, INHBB, INO80C, INPP4A, INPP4B, INPP5A, INSYN2A, INTS14, IPMK, IRF1, IRF2BP2, ITGA2, ITGAV, ITGB1, ITGB2, ITSN1, IWS1, JAG1, JAK1, JARID2, JPH2, KAT2B, KCNA5, KCNE4, KCNIP1, KCNJ16, KCNMB2, KCTD12, KHDRBS3, KIAA0319L, KIAA2013, KIF13B, KIF20A, KIF25, KIF26B, KIF6, KIRREL1, KLF5, KLF7, KNOP1, KRABD4, KRAS, KRT80, KRTAP2-1, LACTB, LAMB1, LARP1B, LATS2, LDLRAD3, LDOC1, LHCGR, LHFPL1, LHFPL6, LHX2, LIF, LIMCH1, LIMS1, LMOD2, LOC728392, LPCAT2, LPL, LPP, LRCH3, LRMDA, LRRC4C, LRRC58, LRRC69, LRRC8D, LTBP1, LTF, LUZP2, LY9, LYPD1, LYST, LYZL1, MACF1, MAD2L1, MAFF, MAFK, MAGEB2, MAGI1, MAP1B, MAP1LC3C, MAP2K5, MAP3K15, MAP4, MAP4K4, MAP4K5, MAP9, MARCHF10, MARCKS, MAT2B, MATN2, MATN3, MB, MB21D2, MBTPS2, MEF2C, MEIS1, METTL15, METTL27, MICAL2, MID1, MIMS1, MLLT10, MLPH, MPC1, MPDZ, MRPL30, MRPL33, MRPS14, MRTFA, MTBP, MTCL1, MTERF1, MTHFD1L, MYCT1, MYEOV, MYL12B, MYL2, MYLK, MYLK4, MYO16, MYO1E, MYO5B, MYO9B, MYOF, MYOM2, MYPN, MYZAP, NAA20, NAT10, NBPF15, NCOR2, NDFIP1, NDST4, NDUFB4, NEDD1, NEDD4L, NEDD9, NEK11, NEK6, NEMP1, NF1, NFATC2, NFIB, NHLRC3, NHSL1, NINJ2, NKAIN2, NLRC5, NMT2, NNMT, NOAZFP, NOG, NOVA1, NPAS3, NRG3, NRIP1, NRP2, NRSN2, NSMAF, NT5E, NTM, NTRK2, NUDT12, NUP210, NXN, OLFM3, OR4C46, OSBPL5, OSBPL9, OSMR, OSTF1, OTOGL, OVCH2, OXR1, PABPC5, PAG1, PAQR8, PARD3, PARD3B, PATJ, PAWR, PAX6, PAX8, PBRM1, PBX4, PCDH10, PCDH7, PCTP, PDCD1LG2, PDCD5, PDE9A, PDGFC, PEAK1, PEPD, PEX14, PFDN1, PFKP, PGBD2, PGCKA1, PHACTR4, PHTF2, PICALM, PIK3CG, PIM1, PIP4K2A, PIP4K2C, PIPOX, PITX2, PLAU, PLCB1, PLCH1, PLD5, PLEC, PLEKHA7, PLEKHG2, PLEKHG4B, PLET1, PLXNA1, PLXNA2, PLXNA4, PMF1, PMS1, PNKP, PNPLA3, POLR2I, POTEA, POU3F2, POU5F1B, PPDPFL, PPFIA2, PPP1CB, PPP1R15B, PPP1R9A, PPP2R2B, PPP2R2D, PPP4R1, PPP6R3, PREP, PRICKLE1, PRICKLE2, PRIM2, PRKAG2, PRKAR2A, PRKCH, PRKCQ, PRL, PRNP, PRR16, PRRX1, PSAP, PSMB7, PTCH1, PTCHD4, PTK2, PTPN14, PTPRC, PUS3, PWWP2A, PYGL, QKI, RAB11FIP1, RAB13, RAD18, RAD51B, RALGAPA2, RALYL, RAP1A, RAP1B, RAPGEF4, RARB, RASA3, RASAL2, RASEF, RASSF8, RBBP8, RBFOX2, RBM20, RDH14, REEP3, REPIN1, RERE, RFFL, RFPL4B, RGMB, RGS1, RHOBTB1, RHOJ, RIPOR3, RLBP1, RMND5A, RNFT2, ROBO2, RORB, RPE65, RPEL1, RPL18A, RPS14, RRAS, RSU1, RTN4, RUNX1, RXFP1, SACS, SAE1, SAGE1, SALL1, SAMD4A, SAP30BP, SATB2, SCHIP1, SCNN1B, SDK1, SEC22B, SEL1L, SEMA3A, SEMA6A, SERTAD1, SESN3, SFXN5, SGK1, SGO1, SH3BGRL, SH3BP4, SH3RF1, SHB, SHROOM3, SHROOM4, SIAH3, SIM1, SIM2, SKA2, SKAP1, SKIDA1, SLC13A1, SLC17A5, SLC18A2, SLC1A3, SLC22A23, SLC25A18, SLC25A26, SLC26A7, SLC35F1, SLC35F2, SLC35F6, SLC38A11, SLC38A2, SLC38A4, SLC7A14, SLC7A5, SLF2, SLFN12, SLIT3, SMAD2, SMAD3, SMAD7, SMARCA2, SMCO4, SMNDC1, SMS, SND1, SNTG1, SNU13, SNX16, SNX25, SOCS3, SOX9, SPAAR, SPAG7, SPC24, SPECC1, SPIN4, SPOCK1, SPOCK3, SPP2, SPRY2, SPRY4, SRGAP1, SRGAP2, SRSF2, SSH1, ST3GAL3, STARD9, STAT5A, STK24, STK31, STK32A, STMP1, SUB1, SUGCT, SULF1, SUPT7L, SUSD1, SVIL, SYNDIG1, SYNE1, SYNJ2, SYNM, SYNPO, SYT1, SYTL2, TAF12, TANGO6, TBC1D4, TCF4, TCF7L2, TENM2, TENM4, TENT4B, TFPI, THADA, THAP2, THRB, TIGD6, TLE1, TLE4, TLR4, TM4SF4, TMC1, TMCO1, TMCO4, TMEM158, TMEM161B, TMEM170B, TMEM178A, TMEM259, TMEM64, TMSB10, TNFAIP1, TNFRSF19, TNIK, TNS3, TOB1, TOM1L2, TOX, TOX2, TPCN2, TPTE, TRAK1, TRAM1L1, TRAPPC9, TRIM37, TRIM49B, TRIM55, TRIO, TRNP1, TRPM3, TRPS1, TSC22D2, TSHZ3, TSPAN2, TTC32, TTC34, TTC7A, TTYH3, TUBGCP3, TVP23C-CDRT4, TXNDC15, TXNRD2, UBE2D3, UBE2E3, UBE2G2, UBE2J2, UGP2, UNC5D, UQCC1, USP12, UXS1, VANGL1, VAPA, VAT1L, VAV1, VAV3, VCL, VGLL3, VGLL4, VMA22, VMP1, VSTM2A, VSTM2L, VXN, WBP11, WNT3, WWC1, WWTR1, XDH, XPNPEP1, XRCC4, ZBED11, ZBTB10, ZBTB20, ZBTB38, ZBTB48, ZBTB5, ZCCHC14, ZFAND6, ZFP64, ZFYVE16, ZG16B, ZMAT4, ZNF165, ZNF254, ZNF274, ZNF292, ZNF3, ZNF329, ZNF608, ZNF658, ZNF697, ZNF716, ZNF792, ZNF92, ZNG1C, ZSCAN9, ZSWIM6, ZXDA
Column: supp_gad.338681.120_Supplemental_Table_S3.xlsx-S3K_Peaks_wtYAP1_TEAD4-Unnamed_14
Caption: Supplemental Material

Paper: PMC7397849 (part 6 of 10)
